Source: Rummagene, which extracts columns of genes from supplementary tables. Genes are given as human symbols even where the study used another organism, and not in the table's order.

Genes (26): B3GAT1, CCR2, CD14, CD163, CD27, CD34, CD38, CD4, CD68, CD69, CD8A, CD93, CEACAM8, CXCR3, ICOS, IL7R, ITGA1, KLRB1, KLRD1, NCAM1, PECAM1, PTPRC, S100A9, SMN1, THBD, TREM1
Column: 41467_2023_36333_MOESM10_ESM.xlsx-Fig_4g_MFI_endothelial_niches-marker; 41467_2023_36333_MOESM10_ESM.xlsx-Fig_4g_MFI_epithelial_niches-marker

Paper: PMC9922044
